Source: Rummagene, which extracts columns of genes from supplementary tables. Genes are given as human symbols even where the study used another organism, and not in the table's order.

Genes (16): IGF1, RPS9, TPD52L2, CTNNAL1, GPAM, UXT, TNF, LTF, CCND1, SIRT2, IGFBP5, ESR2, IGFBP3, MFGE8, EEF1G, COL3A1
Column: molecules-23-01708.nxml--Gene_Symbol
Caption: The expressions of 18 genes (**Table 3**)  Genes included in this study for gene-expression assaysIGF1IGF1-RIGFBP3IGFBP5IL-1βTNFLTFCOL3A1TPD52L2ESR2CTNNAL1SIRT2CCND1MFGE8EEF1GReference genesUXTRPS9GPAM

Paper: PMC6100413
